Paper: PMC7593665
Gene lists read by software from the paper's tables and supplementary files (Rummagene). Names were converted to human gene symbols, whatever the organism studied; row order is not kept.

Column: Data_Sheet_1.xlsx-Table_S1-Table_S1_Gene_list_of_1350_known_and_predict_RNA_binding_proteins_RBPs
Caption: Figure 4. Mutations in 13 RBPs were selected in this model (Supplementary Figures 4A,B; **Supplementary Table 7**)  Construction of predict model based on RBP mutations. RBP mutations were selected by Lasso regression. A total of 13 RBPs were selected into the predict model using multivariate Cox regression analysis. The coefficient (Coef), hazard ratio (HR), 95% confidence interval (95%CI_L and 95%CI_H, respectively) and p-value were listed  Click here for additional data file
Genes (1344): ZNF326, SF3B4, EIF1B, CSNK1E, DUSP11, RBFOX3, DAZ2, KTN1, ZNF638, PDIA3, HEXIM1, RPL7L1, EIF4E2, DDX10, HDGF, PTRH1, EED, ZNF622, CDKN2A, DDX31, NAF1, PRPF38A, ZNF768, EIF4A1, RBM24, TPD52L2, KHDRBS1, SRFBP1, ZNF385A, EXOSC10, ZC3H14, DDX51, NOP58, GDI2, NOL8, PRMT1, DYNC1LI1, PRP4K, HNRNPC, RPS24, PCSK9, HDAC2, DDX5, PCBP4, MRPL13, ERH, SLTM, SRSF1, RPS8, GSPT1, UPF3B, DAZAP1, DDX47, IMP3, CPSF1, URB2, PPHLN1, SEC61B, JMJD6, RBM41, CSRP1, DNM1, ZCCHC3, FASTK, RPL30, RPS19, MDH2, C11orf68, LARP4, H1-10, CCDC137, SUB1, BST2, SRSF6, RBMS3, HSPA1B, DHX35, RPL13, NBPF10, USB1, PABPC4L, PCBP3, LYAR, H1-5, PPP4R2, R3HDM1, HNRNPA1, MRPS24, HNRNPH1, LBR, HELZ2, P4HB, EEF1G, C1orf52, PNO1, POLR2J, PPIL1, RSL1D1, ALG13, ZYX, DHX30, MSI2, CNBP, DNAJC8, EIF4B, CMSS1, CANX, MRPL42, RPL31, SSBP3, CDK11B, SERBP1, KPNA2, NGRN, ZMAT5, CCAR1, TRA2A, LSM14A, TCF25, PDCD11, GTPBP10, RPGR, RPL26, DDX49, CHCHD1, MRM1, NAP1L1, FMR1, XRCC5, CLTC, RPP25L, SORBS2, GIGYF2, NIFK, NOVA1, NOMO1, MTIF2, THRAP3, TCP1, RRS1, HSPE1, SON, RNPC3, RPP25, DDX54, RTF1, FXR2, XRN2, TRMT6, RRP8, PAPOLA, DDX18, SMN1, HK2, SERPINH1, RIDA, PPP1CC, CCDC86, PAK1IP1, MRPS23, CHTOP, ZC3H18, UTP11, PEBP1, HSPD1, PSMD4, SELENOH, DHX29, TASOR, MECP2, USP36, PPIE, RPS23, MBNL1, PSIP1, UTP25, ISY1, ATXN2, DDX17, CELF6, USP10, ELAVL2, EXOSC6, ESRP2, CDC5L, GTPBP1, UTP3, HMGB3, SPATS2L, LAS1L, NASP, LRP1, FAM32A, LSM7, APOBEC3F, ERAL1, CPSF6, SRSF2, RPSA, UTP20, DYNC1H1, MRPL19, HNRNPUL1, DIMT1, SRPRA, NOL6, HNRNPA3, RTCA, CPNE3, G3BP2, SND1, PFN1, GLRX3, RBM19, TACO1, ELAVL3, PRPF31, SRSF7, EDF1, MRPL10, PABPC5, HNRNPDL, TRIP6, BZW2, KCTD12, MEX3C, MAGOHB, RRP1, POLR1G, PYM1, H1-0, BUD31, RADX, PPIG, LSM5, PRPF6, FASN, CELF3, RBM20, SNRPC, XRCC6, TEFM, DDX24, HSPG2, HMGN5, PPRC1, ALDH6A1, HNRNPA2B1, PPP1R8, TRMT10C, COL14A1, EIF2S1, SNRPA, RBM10, GTF2F1, CELF1, SRSF11, BRIX1, U2AF1L4, TRMT1L, CS, RSRC2, MRPS21, GSPT2, CSTF3, WDR6, XIRP1, GEMIN7, RRP1B, MTO1, TSFM, CCDC59, ZNHIT6, DIS3, STIP1, HNRNPA1L2, ZC3H8, PUS1, TFB2M, SURF2, BCAS2, HSP90AB1, YBX3, MACF1, YTHDC2, UBAP2, EIF5A, NUSAP1, PARP12, RBM15, AEN, PPP1R10, CLNS1A, RBM46, TNPO1, PNPT1, HEATR6, FBLL1, PRPF40A, ALDH18A1, RPS6, SRPK1, RPL6, THUMPD1, PKN2, HARS2, NMD3, PRMT5, RPL19, PWP1, CCDC9B, HDLBP, EFTUD2, SAFB, RPL22L1, ILF2, ASCC3, YBX2, DHX34, POLR2E, WDR3, MRPL9, RRBP1, OASL, TIAL1, PRRC2A, TRNAU1AP, YWHAG, MYOD1, PPP1R9B, BYSL, NUFIP2, YLPM1, POLDIP3, DHX36, YARS2, RBMXL1, LLPH, BRDT, THOC1, ENO1, CAST, PUF60, U2AF1, PRPF40B, PCBP1, PNN, RPS3, ASS1, TRPT1, UBE2I, UTP6, EIF2S2, HSPA9, ECH1, RPL24, FNDC3B, ETF1, FRG1, ZCRB1, TUT7, POLRMT, TUFM, ISG20L2, STAU2, RALY, LTA4H, CEBPZ, AFF2, EXOSC9, MRPL4, WTAP, DDX52, HNRNPM, UTP14A, NOP53, SPEN, CFAP65, RC3H1, ELAVL4, METAP2, ANXA2, EIF5A2, THOC2, NOSIP, RRP12, SLC25A11, ANP32B, ARL6IP4, L1TD1, MRPS26, AGO1, CLP1, HMGB2, YWHAH, EMG1, SRSF8, SF3B1, TBL2, TFRC, SDAD1, SAMD4B, IFI16, KNOP1, SREK1IP1, HNRNPD, SLU7, CKAP4, RPUSD4, MRPS27, CCDC9, THOC3, SYF2, PTBP2, HNRNPR, RTN4, RPS13, RPS20, SF3B5, TCERG1, UBE2L3, RPL27A, RC3H2, RPL27, MYO5A, CACTIN, HNRNPK, SNRNP48, PRKDC, MBNL3, NSA2, TCEA1, ZMAT2, NOM1, RPL21, TUBB, TNRC6B, RPS4X, MRPS31, ACAA2, RBMY1E, IVNS1ABP, NSUN2, FSAF1, RPP30, DDX21, LIN28A, RPS14, TXNL4A, PPP2R1A, RPL23, SEC23IP, FLYWCH2, SRSF3, PARN, EIF5, IMMT, POLR2K, APOBEC3C, PRDX1, PAXBP1, SNRPE, EZR, CALR, HLA-A, POLR2L, LGALS3, ELAPOR1, MDN1, CSDE1, TIA1, HSPA1A, NOP16, RPS10, SCAF4, MRPL27, SPTAN1, KYAT3, SFPQ, RIMS1, STAU1, TPT1, SRRM2, ZC3H15, PTBP1, DARS1, ZRSR2, WT1, TFIP11, SRP54, GTF2E2, HSD17B10, PHF5A, FLNA, SLX9, RBM38, YTHDC1, RACK1, SF3A1, DUT, NAT10, PDIA4, RBM25, PCDHGA9, PPIL3, RPS9, MEX3A, FDPS, FBRSL1, TUT1, TPI1, AGO2, PPAN-P2RY11, RDX, PAPOLB, SRSF5, KHDRBS2, TRIM25, PTCD2, ARCN1, UTP18, SART1, ZNF598, DDX27, TXN, TNS1, NOL7, NOMO2, SPOUT1, PRPF18, TUT4, RBMX2, MAZ, YJU2, ZC3HAV1, DDX28, FASTKD3, GANAB, SAP18, EEF2, RP9, CSTF1, RBM7, MRTO4, HNRNPU, SNRPG, TENT5A, GTPBP4, TENT4B, CWC27, RPS26, SNRNP35, CPSF3, MTCL1, LSG1, PLEC, RPS11, SNRPB2, C4BPA, SUPV3L1, THOC5, TRIM56, SRRT, PRPF38B, RPL11, ZFP36L2, NOC4L, RBMS2, SCNM1, BICC1, YBX1, HNRNPL, CLK4, RPS12, NOP2, KIF1C, EIF3C, SNRNP40, LRRC59, PSPC1, OLA1, RPL12, NSUN5, ZCCHC8, WDR83, NOC2L, ADARB1, RPL36, SNRNP27, CPSF2, MTDH, SF3B2, PRKRA, MYBBP1A, POLR1E, PKM, FIP1L1, FTSJ3, NUDT21, NOLC1, UTP14C, GOLGB1, ZCCHC9, HLTF, SSB, CLK2, SLIRP, DIDO1, DAZ1, PPWD1, MTHFSD, DDX42, SNTB2, MRPL54, TARDBP, CELF2, ENOX1, ESRP1, AQR, NELFE, DHX8, HEATR1, CIRBP, FARSB, TCOF1, CCT4, TPR, HNRNPAB, VCP, PPARGC1A, DNAJC21, TOP2A, MRPL21, LSM1, KRI1, PEF1, MRPS28, SRSF12, RRAGC, RPL13A, TRMT2A, POU5F1, PWP2, NXF1, KRT18, TAF15, NKRF, ZNF138, DCN, TSLIG3B, NTPCR, PABPN1, SRP19, MAP3K20, VIRMA, RPS27A, THOC6, C14orf93, HSPA1L, HMGCS2, PA2G4, ACIN1, UBC, KRR1, MRPS35, SRP72, NCBP2, KHSRP, BUD13, UTP23, CHLSN, C1QBP, PTCD1, SREK1, EIF1, AKAP1, DNAJC2, MTERF1, MBNL2, SUPT6H, MEX3B, ANXA11, FNDC3A, RAVER2, PRPF3, DNAJC17, RPS16, MRPL44, DUSP14, RBMY1B, AKAP8, S100A16, PDCD7, SARS2, FAM120C, SRPK3, MAGOH, ELAVL1, SEC63, TBCA, HADHB, ACTN1, CSTF2T, RNPS1, ATXN2L, DDX39A, PTPN1, SRRM3, TRMT10A, SNRPF, NMT1, LUC7L2, UPF1, CLK1, RBM27, CWC22, YWHAZ, TRIM28, RBMY1J, MRPL39, HOXB6, ZCCHC7, API5, DEK, PNISR, SUCLG1, MEX3D, SRSF4, NDUFV3, URB1, ILF3, NUCLEOLIN, FARSA, RBPMS2, LUC7L, FASTKD1, PURB, NOVA2, U2AF2, RPL36A, C2orf15, SLC3A2, RPS7, CCDC124, ATP5F1A, NPM1, MRPL20, SCG3, RPL28, NUDT16L1, DDX3X, BTF3, RCC1L, MRPS15, MCAT, REXO4, DHX33, CDC42EP4, GNL2, TEX10, R3HDM2, RAVER1, STRAP, TWF2, USO1, FUBP3, ACTB, SARNP, RPL22, RPN1, RBM17, RBMX, WDR75, DHX9, SCAF1, EIF3E, CELF5, SCAF11, RARS2, ZC3H7B, POLR1F, NOL12, EIF1AX, DROSHA, NCOA5, LARP7, ZNF579, RPL35, SNRPD3, NGDN, GPATCH1, SSRP1, TSR1, NUCKS1, FLNB, FUBP1, ERI3, CPEB3, CPSF4, POP7, MKRN1, RBM3, CNN3, RBM8A, UCHL5, GEMIN6, MRPL41, HMGB1, NLRP11, POLR2A, ALKBH5, HNRNPLL, SAMD4A, MFAP1, SSBP1, CCT6A, PSMC1, EIF4A3, PUM2, TGS1, RBM34, EXOSC2, ZNF106, POP1, RCC2, LSM10, SUPT16H, ZNFX1, SECISBP2L, MRPL2, GPX4, CHERP, NKAP, ELAC2, MANF, YARS1, NACA2, NQO1, EIF3A, MSI1, CDK12, ROCK2, NAP1L4, PABPC3, TRMT1, EIF4ENIF1, TOP3B, HTATSF1, TOP1, SBDS, GPATCH4, SUMO1, TAGLN2, REPIN1, UTP15, NOL3, RPL29, KMT2C, FAU, EIF4A2, CAPRIN1, AATF, CHD3, RPLP0, PHAX, KPNB1, ZNF593, SF3A2, RBM11, MPHOSPH10, RPS27L, UNK, RBM22, ATP5F1C, MRPS12, RALYL, RPL8, GRSF1, DIAPH1, HNRNPCL1, RAMAC, HNRNPF, MRPL45, EWSR1, PABPC1, FASTKD4, HSPB1, IGF2BP3, PDIA6, UBE2N, SUMO2, GEMIN8, DDX55, IGF2BP2, C19orf47, ZNF207, PUS7, RPS19BP1, SAMSN1, NUMA1, PELP1, RBM14, RBM5, MAK16, MRPL14, HSP90B1, MATR3, COA6, G3BP1, ADARB2, IMP4, MRPL37, RPUSD3, KHDRBS3, ZC3H10, SNW1, TTF2, MKRN2, H1-3, DNTTIP2, YTHDF3, WBP11, NIP7, POLR2D, FASTKD2, PRPF4, CWC15, NPM3, RPL3, POLR2C, MRPL11, ZFR, APOBEC3H, RBFOX2, FASTKD5, SMNDC1, SART3, STXBP1, CCDC47, SNRPN, BUD23, WDR36, DDX50, HMG20B, MRPS7, TNRC6A, LSM14B, TSEN34, GEMIN5, RBBP6, NME1, MARK2, NCBP3, POLR2G, DCD, GOT2, DSP, WDR25, POLR2H, UBE2D1, WDR77, TSNAX, ZC3H11A, APEX1, MYO18A, HMGN2, PES1, SRP68, DAP3, RBM47, RTCB, CNOT1, DZIP3, UBTF, HERC5, RPS21, RBM33, CDK13, SNRNP25, IBA57, TDRD3, FKBP4, EPPK1, NHP2, PPIL4, SUPT5H, SNIP1, MRPS9, PLRG1, MRPS5, DCAF13, NUP42, CLASRP, MEPCE, EIF3L, WDR46, PCF11, GTF2F2, BAG4, ZFP36, SF1, PPIB, DHX15, TFAM, LSM4, CDC40, YTHDF1, TSEN2, CASC3, TBL3, RBM28, UBA1, FAM50A, MRPS11, NSRP1, STRBP, SNRPD1, WDR33, AKAP17A, CWC25, PRRC2C, SRRM1, RPL7A, SF3B6, DDX46, MYEF2, BMS1, ADAR, APOBEC3B, EIF3H, DHX38, AGO3, DHX57, FKBP3, RBM12, SURF6, C12orf43, PPIA, LARP1B, PQBP1, PUM1, ZCCHC24, SRSF10, MOV10, RRP7A, ZC3H13, PDAP1, CNOT4, UBFD1, PIN4, ANXA7, MRPL43, RBM39, EIF3CL, UBAP2L, GRB2, DHX32, FAM120A, RBM23, FUS, NOMO3, MRPL22, SPATS2, THOC7, ESS2, CPSF7, SNRNP70, RPL4, GNL3L, H1-2, CORO1A, XAB2, CTNNA1, ZC3H7A, RBM4, NOA1, ADD1, SNRNP200, RPL10A, SNRPB, ZCCHC17, ALYREF, EIF3G, QKI, SCAF8, EXOSC1, MRPS30, HNRNPUL2, TSEN54, PABPC4, PRMT7, BCLAF1, PRPF39, RPL7, MRM3, SUGP1, PRPF19, EIF2AK2, CHD2, IFIT5, ZFC3H1, RBM15B, SNRPA1, RPL10, GCN1, NOL11, RSRC1, RRP9, RPUSD2, RPF1, CCAR2, CSTF2, CPEB1, PHF6, HSPA8, MKI67, SPTBN1, RPS25, ABT1, WDR43, MTREX, LSM2, PURG, NFX1, PTCD3, ARHGEF1, CCDC12, PPIH, XRN1, ESF1, CTNNBL1, PCBP2, TSLIG3A, SNRPD2, RPL5, EIF4H, TXNL4B, TRIM71, GAR1, BOP1, RRP15, XPO5, TRUB2, CPEB4, UBE2O, LSM3, RRP36, RPL35A, DDX23, RBMY1A1, RBM4B, CCT3, BZW1, ZMAT3, EIF4E, RBM42, GPATCH8, SLC25A5, HELZ, INTS6, SMU1, RPF2, RPL32, FYTTD1, EEF1A1, ANP32A, RPS15A, EXOSC4, CAVIN1, ZNF346, TRAP1, NOL10, FCF1, ZBTB11, EIF5B, DDX6, SECISBP2, NOC3L, CGGBP1, RBM12B, H1-4, BCCIP, RPS28, SF3A3, UTP4, SYNCRIP, TES, OTUD4, RBMY1D, ABCF1, XPO1, WBP4, GRN, RPS5, ANKHD1, MRPS18C, SF3B3, RBM6, SRPK2, PRPF8, JUN, DDX20, SNU13, DHX16, SUGP2, EIF4G2, SRSF9, SRRM4, TRA2B, CD2BP2, DDX56, SLBP, SMC1A, EIF3D, ACTN4, RPL23A, POLR2F, GFM1, MRPS14, MRPL3, PEG10, RPS17, CPEB2, PURA, AHNAK, USP39, FBL, LARP4B, PCDH20, CLK3, S100A4, NAA38, IGF2BP1, MRPL1, RBM26, DAZ4, EIF4G3, C1orf35, PRRC2B, RPS3A, POLR2I, SRP14, RBMS1, SAFB2, TMA16, RPL37A, SLC16A3, MRPL32, CIRSR, ARF1, LARP1, MRPL40, SEC61A1, MRPL15, IFIT2, MTPAP, SYNE1, MRPL28, PUM3, PARP1, CRNKL1, LSM6, IPO5, PTBP3, DAZ3, EBNA1BP2, RBFOX1, HUWE1, DUS3L, LGTN, HSPA5, CFAP20, NCBP1, LRPPRC, U2SURP, MAPRE1, YWHAE, RPL18A, CRKL, RPS27, RBM45, SMG1, PATL1, FXR1, ALDOA, RBMY1F, NOP14, ADK, RPL14, H4C8, RPS15, EIF4G1, HNRNPA0, RAN, LUC7L3, METTL16, FSCN1, APEH, PPP2CA, TCF20, RPL15, POLR2B, CELF4, RPL17, NVL, RBPMS, YTHDF2, NAA15, PPIL2, GNL3, CSTB, A1CF, TFB1M, HSP90AA1, PPAN, RTRAF, RPS2, DDX1, DDX41, HNRNPH3, CISD2, LIN28B, LRRC47, FAM133B, SFSWAP, ANKRD17, NOP9, GRWD1, MYH9, DKC1, RPS18, ZC3H4, NONO, MAP4, ZRANB2, HNRNPH2, AKAP8L, ZFP36L1, DMGDH, SSR1, LGALS1, NOP56, PRR3, DBR1
